Paper: PMC8960387
Gene lists read by software from the paper's tables and supplementary files (Rummagene). Names were converted to human gene symbols, whatever the organism studied; row order is not kept.

Column: Table11.XLSX-Sheet1-DNAmethylationregulators
Caption: Click here for additional data file
Genes (20): MBD4, TDG, UHRF2, MECP2, TET1, TET3, UHRF1, DNMT3B, DNMT1, UNG, ZBTB38, MBD1, DNMT3A, TET2, ZBTB4, NTHL1, ZBTB33, SMUG1, MBD3, MBD2
